Paper: PMC8120022
Gene lists read by software from the paper's tables and supplementary files (Rummagene). Names were converted to human gene symbols, whatever the organism studied; row order is not kept.

Column: CTM2-11-e420.nxml--Target_gene
Caption: TE fusion‐positive and negative groups, and they were involved in various signaling pathway (Table **1**)  List of 28 actionable target genes which are correlated with ERG in RNA expression based on the CIViC databaseWT1IGF1RDNMT3ATOP1CBLCATMBCL2L11CDK12TSC2RSF1ABCB1PALB2PDGFRBABL1SF3B1ARAFALKCDKN1AAKT1HRASBIRC7CDK6CCND1ERBB2ALCAMHSPB1TFF3CEBPA
Genes (28): TOP1, TSC2, AKT1, DNMT3A, CDK12, BIRC7, BCL2L11, WT1, HSPB1, PALB2, ATM, CDK6, CEBPA, ABCB1, IGF1R, ARAF, CBLC, CDKN1A, ERBB2, PDGFRB, ALK, ABL1, SF3B1, RSF1, CCND1, ALCAM, HRAS, TFF3

Column: CTM2-11-e420-s006.xlsx-Sheet1-Table_S1_786_altered_genes_involved_in_cancer-related_pathway_in_TMPRSS2_ERG_fusion-positive_prostate_cancer_Genes_involed_in_multiple_pathways_are_duplicated
Caption: signaling in cancer. 4 , 5 We also identified well established cancer‐specific genes (Table **S1**)  Supporting information  Click here for additional data file
Genes (569): MAP3K8, WDR36, MAPK8, MAPK4, RORB, RPS20, IMP3, HNF4G, ZNF12, EIF4A1, GTF2B, INPP4B, PMAIP1, GSK3B, FKBP4, EAF2, NUP160, POP5, FADD, CNOT12, COX6A1, CNOT8, DTX2, H2AZ1, SMAD2, ZNF141, ZNF708, ZNF776, POLR2B, BMF, SNRNP40, CBLC, TRPC1, H4C14, ARRB2, PDE9A, POP7, PATZ1, ZNF506, INTS5, APOE, NFIB, CREB1, FAS, PATL1, RPRD2, FOXO3, PCF11, PUS1, UBB, BBC3, SENP1, PDCD7, UBTF, TTC5, RAB11A, PSMC1, RPS6KA3, ZNF197, TAF4B, GSPT2, ZNF713, ZC3H11A, RBBP4, CDC40, ACVR2B, RHEB, SMAD5, ZNF839, ELL2, TAF9B, SIN3A, SMAD3, ZNF710, SMG1, FBXO11, EMG1, MED25, KRABD5, CDC25A, SUV39H1, ZNF510, HEATR1, EP300, LSM10, CNOT6, ID2, XRCC5, ERN1, PIP4K2A, ZNF678, PIP4P1, TBL3, ZNF543, TTF1, ADAM17, SF3B5, PLCG1, HSPD1, TNRC6B, CDKN1A, ZNF641, ZNF616, MAP2K3, SMAD9, CNOT2, NUDT21, GTF3C3, CTR9, ZNF486, LSM1, TOP1, ZNF721, BMPR2, TMF1, PSMD5, RPS6KB2, PERP, HUWE1, PRKD1, RHOJ, BMP2, RASSF1, POLR2G, POP4, NOC4L, PRR5, IGF1R, PSMC3IP, PAIP1, COX4I1, CREBBP, RABGGTA, CCNT1, DNMT3A, TMEM219, HSPB1, USP7, HES6, ERCC3, STUB1, ZFP14, MYO6, SUPT5H, ZNF665, VAMP2, H2AJ, ATAD2, ZNF649, RORC, ZNF669, CASP7, ZNF761, METTL14, MAP4K5, STXBP1, BRD1, ZNF548, ANXA1, PSMB2, MEAF6, ZNF385A, ARRB1, HES1, ADARB1, MAPK10, ZNF254, CSNK1G3, ZNF528, ETS1, NR2C1, F3, CDK6, PELP1, PSMA4, ARF6, PPARA, DNA2, SNRNP200, WRN, ZNF718, TET2, PPIL1, CDC37, HIP1, ZNF14, TSLIG3B, ZNF135, EIF2B3, ZNF799, NCOR2, ZNF492, RPS6KA6, INTS6, SNUPN, CCND1, CIRSR, ZNF484, ZNF304, ZNF785, GDF11, PTPRJ, ZNF143, ZNF746, CTNNA1, ZNF559, COX5B, BRF1, ZNF70, KDM1A, ZNF786, TET3, CTNND1, RTF1, ZNF302, LRP1, HNRNPU, ROCK1, POLR3K, MAP3K5, TEAD1, ZNF551, DCP2, HDAC6, LRP5, ZNF417, SCO1, NFIC, ZNF675, ZNF792, TDRKH, CSTF2T, ARID4B, ZNF136, ZNF18, GTF2E1, ZNF253, EIF4A3, ITCH, PTPN6, MYH9, JARID2, ADAM10, INHBE, BMP7, MTA2, ABL1, ZNF577, DLL1, PSMA2, RANBP2, RABGGTB, NR2F1, ZNF689, RBBP7, PSMB5, SNAPC2, AKT1, SMARCA5, ZNF567, ZNF311, HSP90AA1, SAP30BP, POM121, DDX46, ZNF320, SFRP1, DDX1, ALK, COX6C, CSNK1G1, GRB2, ZNF610, PPARD, HRAS, HNRNPA0, ICAM1, LTBP1, HEYL, ZNF550, CARS1, PPP1CA, NR2C2, TCF7L2, CASC3, MAP3K2, ERG, UBC, PKN1, PRPF38A, TDG, MLLT3, MKNK1, RAP1B, ZNF215, NR2F6, CFL1, MED31, RFC4, SMARCE1, SURF1, ANP32A, SNAPC1, SLU7, NEDD8, PRKCZ, FZD8, APPL1, ACVR1, SEC61A1, NDRG1, EHD1, ITGB3, MED12, CD2BP2, TLE3, TAF8, PAK6, TACO1, CPSF4, DHX9, SF3A1, SP1, LCK, KCTD15, ZNF670, PFKM, PRDX1, DVL2, CYTH3, CRCP, WDR33, ZNF782, ZNF677, MAP4K3, HARS1, MAPK13, TNRC6A, CCNT2, NCOA1, ZNF561, NCOA4, MAPT, TSEN54, ZNF318, SUZ12, CDK12, STXBP4, MBD3, ZNF431, NR1D2, SNAPC3, ATM, POLR2E, SRPRB, ZNF627, RPP30, PIK3C2A, PCBP2, BDP1, PHAX, TFAP2A, PRKAG2, HDAC1, DAPK3, HNRNPK, BCL9, PPP1R13L, CASP2, MED17, WT1, ZNF664, ZNF704, ZNF589, TFDP1, RPS6KB1, ZNF614, PSMB6, SNRNP25, ZNF443, ZNF709, ZNF514, LSM3, ZNF615, HDAC4, FZD5, AURKB, FAF1, CTU2, GEMIN6, CSNK1E, ZNF597, CDH1, TEK, APH1B, PNRC1, RAD9A, NARS2, WDR77, NUP210, RAN, OCLN, TAF1, FARSA, PSEN2, ZNF595, ZNF354A, CTDSP2, ERCC6, GAB1, CHEK1, ZNF92, TLE1, ZNF211, ARNT, METTL1, TSC2, EPN1, ITGB1, TXNIP, ZNF660, MOV10L1, AQR, CPSF7, ESRRA, SYMPK, CHRD, TAF1L, MAPK6, ZNF195, ZNF331, PXN, ZNF701, DDX52, TRIAP1, WWTR1, ZNF624, RBAK, HNRNPH2, COX8A, FRS2, MED23, TRMT61A, PFN1, PTCRA, HDAC7, TRIT1, ATF2, MYO1C, ZNF354C, PARP1, SKIC8, MAP3K7, PRELID1, KIF5B, CTU1, ZNF350, ST3GAL6, SESN2, ZNF264, ZNF439, ACVR1B, FIP1L1, TFAP2C, TRIM33, INHBB, GTF3C2, NCSTN, NSD1, ZNF750, THOC2, E4F1, EDC3, SVIL, ZNF33A, ZNF658, KDM5B, SCO2, LIMK2, ELAC2, PTPN9, ZFP30, SOS2, PPP2R1B, SPDEF, ADAT3, KRR1, ELK1, PLD6, BAZ2A, ZNF43, PIN1, TP53RK, ZNF200, POLR3C, ZNF740, PIAS3, MAP3K1, FZD4, CWC22, CTDSP1, PI4K2A, ERBB2, ZNF791, CAMKK2, TDRD6, NBL1, SLC25A4, SF3B1, ZNF175, ZNF546, PRKAG1, ZNF432, TPR, FARS2, GEMIN7, GATAD2B, ZNF555, DCP1A, FRAT1, NUP133, CSNK2A1, MTF2, RING1, SAP130, MAML3, PCBP1, CEBPA, MAP3K4, ZNF549, HNRNPUL1, GYG1, GYS1, MSH2, BAZ1B, ARHGEF4, INPP4A, NONO, ZNF606, ZKSCAN1, SLC2A1, ZNF771, MAML1, LRP6, LSM4, ROR1, USP9X, ZNF773, PIK3R3, DDX6, CDK13, ZNF738, BAMBI, GTF3A, RARS2, IWS1, HNRNPR, PRPF19, POLR1E, HDAC2, TMPRSS2, POLR1C, SMURF1, TP53INP1, ZNF343, TDRD1, MED14, RNF111, MAP2K4
